Paper: PMC12721737
Gene lists read by software from the paper's tables and supplementary files (Rummagene). Names were converted to human gene symbols, whatever the organism studied; row order is not kept.

Column: GENR-2025-3061843-s001.xlsx-Supplement_1-cuproptosis-related_gene
Genes (8): GCSH, ATP7A, DLAT, SLC31A1, MTF1, FDX1, GLS, ATP7B
